Gene lists read by software from the paper's tables and supplementary files (Rummagene). Names were converted to human gene symbols, whatever the organism studied; row order is not kept.

Genes (5): IL10, IL2, IL6, MGA, TLR7
Column: 12917_2025_5224_MOESM4_ESM.docx-1-Primer

Paper: PMC12866055
